Gene lists read by software from the paper's tables and supplementary files (Rummagene). Names were converted to human gene symbols, whatever the organism studied; row order is not kept.

Genes (2228): PDPK1, CLK3, RAD21, SLC35A3, ALDH1B1, NOA1, ALG5, CYP2W1, SLC25A4, PWWP2A, HAS3, RPS4X, KIFC2, SH3YL1, TFCP2L1, DHPS, APOC1, NAA16, MAP3K20, CRIPTO, KAT6A, CMTM4, SNRPA1, ZNF548, AKAP8, NYNRIN, PAQR8, H1-0, GRHPR, MICAL3, SLC25A6, R3HCC1, MT2A, AXIN1, RNF145, ARMC10, ZCCHC17, UBAP1, GABRA2, PTP4A3, SELENOP, RPL10, USO1, EIF1AD, OTULINL, POP4, PGM1, H2BC5, ID2, MAPRE3, LRIF1, C1orf56, MPZL2, ATE1, NHSL3, S100A2, TPPP3, MT-CO3, MGST2, RAVER2, RPL12, CCL5, NDUFS6, GRAMD1A, DARS1, KCTD10, MDK, TSEN34, COL6A2, NOL3, PARP4, H2BC21, SNORC, PARP16, RPL22, PFKFB3, EFNA3, UBE4B, PLEKHM1, TSLIG3C, DHCR7, PTPRF, C2, SPTBN1, HDHD5, CXCR4, HSPA5, UHRF2, NICOL1, PSEN1, RPSA, OAS3, ZFTRAF1, PAK1, MTA3, RC3H1, RPS20, ARHGEF7, FMNL2, CHCHD7, THEM6, BTG2, PTGR3, FHIP1B, NOL4L, IGFBP4, SLC7A11, RIDA, CCNK, UBAP2, SLC41A3, RNASE4, TUFM, PCK1, CCDC107, PPP1R13B, PDZK1IP1, CORO1A, HDHD3, RRP9, LRRFIP2, GSK3A, SLC12A2, CFTR, SLC33A1, TMEM68, UBE2E3, EIF4B, ADGRG2, B4GALT5, MRPL23, MZT2A, ALDOC, ESD, ST6GALNAC1, CYB5R4, EPCAM, CD52, GPR35, DERL3, SPIN4, KIF2C, GFPT1, TIMP3, SMOC2, PKD1, PIP5K1A, SOD3, B4GALT4, TTF2, RNF7, DSP, COX7A2, FAM204A, DUSP23, REPS2, MT-ND2, VMA22, CYC1, ID1, FKBP4, FARP1, CDKN1A, MKNK2, EIF2B4, MOB4, B2M, CNOT9, FOXD2, CDKL5, MYO19, ITGA6, ARHGAP18, PEX2, BRAT1, ARHGAP21, SLC16A5, RNF6, MYL9, GSTP1, NDUFA2, ITPKC, RECQL4, CUL5, VWA2, GMEB2, RPL14, WEE1, CSTPP1, TLE1, UBE2V2, SCML1, PLS1, MRPL37, CHPT1, ZNF749, CPNE3, KIF11, GDI1, TGFA, ATP1A1, PPP1R35, TMBIM6, CYP4F12, LCN15, FCER1G, UQCRH, CFL1, SOWAHB, LYZ, STRBP, BNIP3L, PCTP, GPSM2, GNL2, BBLN, COX16, FASTKD1, NHEJ1, INHBA, RAP2C, REXO2, DIAPH2, TMEM41B, SNTB1, LGALS3, PPCS, KIAA1217, PCNP, MCUB, FAM219B, TC2N, FOXA1, CES3, TCEA1, HLA-DQA1, CABIN1, NIFK, ATP5MC2, TCEAL8, UQCC3, PUDP, OTUD1, INSIG1, COX17, ZNF74, NGLY1, GGNBP2, TSC22D2, PROSER2, EIF2AK1, MYO5B, CASP7, RNF103, LTBP4, MPST, RPS5, ELF4, CD320, SULF2, FXYD5, IGSF3, TSPO, SELENOW, NDFIP1, XPOT, RAB40C, ASB1, IER5, CERS6, IQSEC2, NDRG1, SLK, IFRD1, APOC2, GPRC5C, STK38, KBTBD2, PROSER1, RPL36A, MMP11, ZNF827, UPF3A, ELMO3, RNASEK, DYNLT3, KLF5, DCTN3, MAL2, MPC1, RNF170, RALGAPB, KDELR1, ITGB4, AP1AR, ISG15, THAP7, DHRS4, STAMBPL1, FUNDC2, CXCL9, CCDC12, CABLES2, LUM, MUC20, HINFP, USP12, ASF1B, IMP3, SPP1, MIF, DGAT2, WNK4, CTDSPL2, FZD7, ANKH, PISD, PCID2, RNF186, IGFBP2, SLC25A15, TLK1, HSF1, RBIS, ABI1, MT-ATP8, SLAIN2, NAXD, MAN1B1, CD99, LRBA, ETHE1, TNRC18, TMEM125, NQO1, LEFTY1, MT-CO2, GTF2F2, NDC1, OVOL1, CPNE2, TMEM65, YPEL5, MYO1A, KLHL12, SLC43A1, EXOC3, UGT8, BRI3BP, SPRYD7, UBE2T, KIF16B, MPZL3, AOPEP, LRATD1, RTL10, TPRG1L, XAF1, GATA6, CCDC80, CCNDBP1, EFNA2, DEFA5, PKNOX1, ACOT8, BAZ2A, RNF157, TNFRSF21, DGAT1, LRCH1, SERPINH1, C1S, PRPF38A, SLU7, RPS3, RUFY3, SLC16A3, CYP3A5, OPLAH, IGF2R, EGLN3, CCSAP, CHMP1B, AP5M1, PSME2, RBM47, MTHFD2, VEGFA, PIGF, DOCK6, RDH10, ORC4, GADD45G, MFSD8, STK38L, COL6A3, PSMC1, SMS, KIF1B, TRIAP1, LGALS9, URM1, NXPE1, SMPD4, MYL12A, ZNHIT3, KLK11, S100A10, TSEN2, KMT2E, PHKB, BSG, RETSAT, RNF138, GSN, HAUS6, RAB17, TYSND1, MBNL2, C7, OVOL2, BCOR, SLPI, OGG1, IFT172, NSMCE4A, ADSS2, TOM1L2, MT1G, HYI, BCL2L1, MARVELD1, SPRY2, THBS1, AGR2, MKRN1, PLIN2, R3HDM1, SMAD3, ALDOA, BRD4, CCNB2, NFKBIA, EPS8L2, CLN6, SBF2, EIF3L, ARL8A, SEC24B, CCNG1, EMP1, ZBTB45, AGFG1, IL17RE, ARHGEF5, RPAIN, ABHD12, ZFP36, HLA-E, PDLIM1, PRR15, SLC6A8, PLCD3, SLC39A10, BCKDK, AIMP2, CTNNB1, PYCR3, KDM7A, TAPBP, COL12A1, MTMR11, PRKCI, DIDO1, AIFM2, FKBP1A, ERO1A, PSMB9, SH2D4A, NOTUM, TET2, SLC3A1, RPL30, COX6C, BIN3, DPYSL3, RPS17, CBX7, ST13, PLD3, PPP2R5A, KCMF1, IFITM2, CTSK, RPS8, TMEM184A, LARP1B, KDM1B, NCBP2AS2, MAT2A, NDUFS3, NFIL3, RBM3, INIP, DUSP16, FN1, AIMP1, EEF1A1, TGFBI, ASPH, NSD2, ARMCX6, STARD3, SFXN4, PTK6, ELF3, MCM5, SIRT2, ELMOD2, EPS8L1, MTFP1, IMPDH2, CDC16, LRP4, TLN2, YBX1, EPN3, C1D, SH2B1, S100A14, ACVR2A, COPS6, NUP50, SULF1, COMP, VCPIP1, ARAF, ARFGEF1, NCOR2, TCEAL9, FNBP4, PPARA, FAABTP, ABR, LGALS1, TPD52, RPS6, ASL, MGAT1, NUDT14, NOAZFP, DUSP6, NUDT21, NNMT, UBE2H, URI1, HERPUD1, RRM1, REEP4, PHF2, DOK4, SMIM22, INAFM1, ISLR, A1CF, ENC1, PHRF1, PDCD6IP, TMEM176A, AHCYL2, ANXA4, IL20RA, TPT1, TMEM141, MAPK1IP1L, FANCL, CEBPG, ESRP1, SMAD9, MMADHC, BAG5, CHLSN, NEDD9, FTSJ1, LMO7, PMEPA1, CD164, NOP56, EFNB1, SUN2, PDE8A, TDP2, HDAC8, H2AC25, AXIN2, ZDHHC12, ARHGDIA, TESMIN, CNN2, LETMD1, NAAA, ATP1B1, UTP3, NPNT, BCL2L15, APRT, PIM1, CXCL10, TSTD1, ITPR3, CLMN, THOC2, LDAF1, PPP1R16A, ARL4A, BIRC5, ALDH1A1, RAB22A, GPX2, RPS16, AK3, RPS21, CCNB1, SPIN2B, RPS7, FUT4, LAMTOR4, NT5DC2, TMEM87B, MTIF2, WNT11, AURKA, ALS2CL, SLC44A4, CEMIP2, RGS5, RPL9, PPFIA3, ASXL1, LLGL2, PARP14, PNKD, LDLR, SPATA13, GABPB1, PDK1, DPY19L1, ING5, PI4KA, SDCBP2, ITGB5, THBS2, TMBIM1, RAB20, POLR1D, SHISA9, PARM1, PPP1R3B, HAX1, ZNF224, SNRPA, LAMB3, CHRAC1, ARSD, CCNG2, ADIPOR2, USPL1, PMVK, DDX31, ATP6V1H, NUS1, ACAA1, HIRA, SLC7A1, ARL5B, MTM1, TMEM123, GGA3, ATP11B, KLF3, CLIC1, GDF10, TSEN54, KCNQ1, CAT, MYH14, FARP2, REXO4, PLEKHG6, ERCC5, PTMS, AP1S1, PCLAF, COL1A1, ITPRID2, MORF4L2, RHEB, CCDC88B, INSR, MIMS2, ACTR6, IRF1, SNX12, ZC3H15, CPT1A, COX7A2L, ZBTB18, DCUN1D5, DNMBP, C8orf82, SMC4, TJP3, NACA, SLC35A2, SPEN, BGN, PAAF1, HMOX1, GOLT1A, BTBD10, ANXA6, RPS13, PICK1, STBD1, FZD6, EIF4EBP3, CIAO2B, PLCB4, NDUFS8, SLC2A8, GLCE, EXOC7, RPL5, PPP1R1B, APCDD1, CNOT7, GPR15LG, RAB11FIP1, PSMA4, MT-ND4L, ACSL3, CCNC, POLR1E, ALG12, MRM2, EIF3E, ELAC2, TSC1, SELENBP1, MMP12, COL4A2, RNF141, CTSD, ZNF217, MORC2, ZNF195, THNSL2, CCNF, PPP3R1, MIEN1, NCOA6, PPP1R14D, BOK, CIZ1, JOSD1, GPRC5A, YAP1, PRKCD, CLPTM1, QPCT, NRARP, EIF2AK2, DCTPP1, RNASEH1, FMOD, NEIL2, ANXA1, ZDHHC8, PBK, SGCB, COL5A1, TMEM79, APPL2, P4HA1, C22orf39, VIM, LY6G6D, MTFR1, SHROOM4, NFE2L2, MYEOV, SUCO, SLC7A5, KCTD3, MT-ND5, PGK1, CHMP4C, BMP7, EIF4EBP1, GLO1, WDR73, DGKH, SNX13, GUCD1, RNF213, CNIH4, PAPSS2, A2M, KBTBD11, SERPINF1, TTC38, DYNC1I2, COTL1, FZD5, MT-ND1, PRELID2, IST1, FAM13A, KRT18, CD74, SULT2B1, WDFY1, ST6GAL1, ZDHHC16, IER2, ATP8B1, INTS10, TM9SF3, DNAL4, CHAMP1, DUSP1, PGRMC2, SIPA1, CHP1, CRISPLD2, TTYH3, TBC1D23, SNX25, IDI1, YTHDF3, TGM2, ZNF33A, MGP, MZT2B, NPIPA1, STARD10, PIGC, NPDC1, POLB, MZB1, N4BP2L2, ERBB3, RWDD3, INSIG2, DMKN, HMGA1, HBP1, SLC71A2, PYCR1, LONP1, ACTA2, B4GALT2, CPOX, SEPHS2, PACSIN2, PTCD3, EFNA1, PLXNA3, RPS28, COPS7B, FRK, RBM12, CDC73, ZFAND1, KIF26A, TMEM184B, ID3, SPAG5, HACD2, SUGT1, ENPP3, CCN1, NECAB3, ARL1, GTF3C4, KMT5B, CDS1, SRPRB, CHMP7, SLC3A2, TOP2A, SLC39A5, PPP2R1B, HLA-DQB1, AVPI1, E4F1, ACTG1, SPATA2, TMEM185A, SAMHD1, LSR, ZNF529, MMP24OS, DAB2IP, TMEM14A, AKAP17A, NPRL2, VDAC2, KRTCAP2, MALL, PLEKHH3, GALNT4, PMPCA, DUOX2, GTPBP1, LRIG2, MCRIP2, RAB5A, NBAS, OCLN, PCOLCE, HLA-DRB1, GPAT4, PHKA2, TMC4, SHISA5, SLC11A2, SORBS1, PFDN6, MID1IP1, CDHR5, HR, EGR1, ACOX1, EPB41L4B, HMBS, RAB6A, SFRP2, SPAG4, LCP1, GRSF1, EMC4, ELOB, COL15A1, SMIM19, MPP7, FBN1, PMP22, YARS1, RAB33B, LAMB2, MARCHF7, HLA-F, TFIP11, PREP, NEU1, ZNF160, ACBD5, KIF4A, HUNK, HEPH, TMEM69, BET1L, MAP2K1, FN3KRP, TATDN1, AZIN1, SMAD6, EMP3, HMGB2, CDC42BPG, CDCA3, HK2, GOLGA7, SRP68, PDCD6, MARCKS, COX15, LRRC19, GCLC, CEMIP, MRPL34, PLEKHA1, TFCP2, NTRK2, HLA-DRA, HTRA1, VSIG10, TLDC2, AFG3L2, RPRD1B, RPL32, RPL34, NRBP2, HMGCR, COL4A1, CEBPD, TRIB1, LGALS3BP, TPRN, KIAA2013, ENTR1, LRP5, LSP1, CTSH, LRRC75A, RAB14, DPY30, KREMEN1, ZNF260, GM2A, TBL1XR1, ARL6IP4, SACK1F, KMT2B, IVNS1ABP, DDIT3, LRATD2, CLN5, UQCRB, C1orf35, RBM17, SORL1, PIGZ, DHRS7B, ANKIB1, SCMH1, PGRMC1, GRHL2, ALKBH7, CTPS2, AAR2, APOE, ACOT13, ARHGAP26, TMEM63A, NGRN, NCKIPSD, TGFBR1, MLX, IMPA2, SLC39A14, MRPS18B, INTS12, CBY1, TUBA1B, TNFRSF6B, ELOVL6, CSNK1G2, GABARAPL2, PUS7, LGR5, EP300, TRIOBP, SDHAF1, UBL4A, POMT1, SLC17A9, AKAP7, LPCAT1, ARFIP1, ERCC1, PPARG, TPM4, ARFGAP2, NOL7, MUC12, SPATA33, HDAC2, APLF, YEATS2, RMND5A, HLA-A, CKMT1A, MRPL43, HSPB1, TXNDC5, TMEM18, MMP9, UBD, NUDT2, DTYMK, AP4B1, NBR1, SEM1, PITX1, SMG7, KIT, MSMO1, CHD4, CDK6, PPP1R15B, ACADSB, ZHX3, SIAH2, SOX4, AMOTL2, TGS1, ADIRF, GCLM, TRAPPC11, UBB, DNAJA1, RPS19BP1, WDR82, PRPF4, CNN3, ID4, AGAP1, ZDHHC20, MAGOH, COPS5, RFC3, ZNF703, RRN3, MED22, CEACAM1, MIER3, COX20, CXADR, FBLN1, NUP85, TSPAN1, SLC35E4, PSMD4, TBCC, SMAGP, DGUOK, DBNDD2, MISP3, FPGS, RNF139, DSG2, EIF5A, ADCK5, APP, CWC25, ESRP2, ZNF600, TSC22D1, COPS2, MMP2, RAP2B, RPL13A, ATXN10, ACAA2, F2RL1, NUMB, FOXA3, CENPE, ESYT2, LMAN2L, TPCN1, ATP5PO, PLAT, PCDH1, SAT2, TAF1D, SMIM20, RGMB, MARS2, C1R, BCL2L2, PLOD2, TOMM7, NUPR1, TMEM256, PRKAB1, IGSF9, SH3BGRL2, SF3A1, MUC1, BTBD2, TIMM9, RANGAP1, FLNB, GTF2E2, EXOSC2, RNPEPL1, MELTF, BCKDHA, SYVN1, RNF149, CDCA4, CCNA2, HES6, ASPM, HTATSF1, AGPAT5, ROCK2, MRFAP1L1, GPX3, DESI2, CEBPB, UQCC5, SLC26A6, NUDT15, PFKFB4, BUD31, CARD19, RARRES2, WDR46, MXRA5, RPS27, UBE2L6, MFHAS1, CHCHD10, ZYX, NEDD4L, IL32, C12orf75, KHDC4, UQCC1, COMTD1, COMMD6, CYRIB, PHGDH, LRG1, SSR4, HSD11B2, RPUSD2, NOP53, SPTAN1, C8orf33, DHX34, AEBP1, RELA, PLP2, TRMT61A, UBQLN1, SERPINE2, TNFRSF10D, COL5A2, C19orf33, LAMTOR3, AREG, KLK10, MAPK1, PSME1, CLDN4, HPS4, VDR, RAB9A, KCTD9, BCL7A, TPM3, TOMM22, RPL35, SPARC, ABHD17C, EBPL, SHD, KLF4, NOP14, ALG2, GTF3C2, AGBL5, ZNF28, RNF181, NUP133, MRPL1, TOP1MT, RBP1, LNPK, WASL, AUTS2, IKBKB, DESI1, WDR3, GPI, SMAD7, GLA, HSPG2, DAPK2, KLHDC2, DVL1, BMP4, NUCB1, MANBA, LMNB1, RPS29, JOSD2, RAB40B, CEACAM6, RCOR3, INTS4, AAMP, TNFRSF11A, RXRB, TBX3, SELENOS, KCNE3, RPS27A, COG3, COL14A1, SLC35D1, DDR1, IRF2BP2, FAR1, DNAJA3, GTPBP2, ABHD11, TROAP, PDLIM7, STT3B, SCARB2, CBR4, EIF4E2, TYMS, DNMT3B, EIF3G, BBC3, KLK8, SLC25A24, ABCA2, ME3, TMEM245, PDCD4, SLC2A4RG, TMEM258, TK1, RPL3, NAA10, CSTA, ZNF706, HKDC1, WRNIP1, CYP27A1, BAG3, RSAD1, EREG, FABP1, CNPPD1, CTSB, SEMA3C, AMY2B, PRC1, TRIP10, BTG1, SLC35B1, TNS4, TPD52L1, IHH, COMMD2, SSH2, NSUN2, HIP1R, NELFA, YY1AP1, MKRN2, ACAT2, PAG1, TMPRSS4, TIMP1, OXSR1, HSBP1L1, ACADS, ZMYND8, GPD2, LGMN, RPL21, CUX1, IRS2, ATOH8, TWNK, SLC6A6, PPIL2, CALML4, PRAP1, PDE3A, ABCB10, PAK4, TRIM31, TAGLN, AGO2, TRAK1, PDCD11, TACC2, H4C8, INPP5A, CSKMT, MED17, SAPCD2, EIF2A, FCGR3A, MT3, USP30, ZNF622, SLC1A7, TMEM120A, DHX15, PIM3, PNPLA2, SFRP4, CARHSP1, RRAGC, MSN, PRR15L, SLC29A2, CXCL11, ANXA5, NRAS, LGALSL, UFM1, ARMCX5, NEK3, CD47, LIG1, NIPA1, NHLRC3, NT5C, CBX1, THOC7, POF1B, CCDC6, RPS24, LSM14A, RASSF7, TMEM250, TMEM126B, PLA2G12A, CXCL12, TDRD3, SARAF, VPS36, CAPN12, SYT7, OXR1, RHBDF1, SLCO1B3, ATF4, P4HTM, TAGLN2, TUFT1, PIP4P1, TRPM4, DCN, FAT1, SH3BGRL3, EMILIN1, ANKRD22, INPPL1, ABCC3, CTSC, ABCB7, S100A4, BECN1, ZFAND2B, PLAAT4, PLK1, NOP16, EXOSC10, MON2, XPO7, COL6A1, EMC2, NCBP2, ARLN, ENO1, MFGE8, SETD7, RABGEF1, ZPR1, TCTN3, TXNRD1, ING4, WFDC2, LILRB4, NOMO1, MKI67, DCPS, AKAP11, ARID3A, ESRRA, BTBD3, DDX39A, AGPAT2, STX3, TYMP, TIMM44, RPL26, PBLD, BANP, ARHGAP44, HLA-DPB1, PSD4, ABCF3, STK24, EDC3, CRB3, MARCKSL1, TRIM68, RPS10, RPIA, EIF1, BNIP5, TMEM45B, SMDT1, EHD1, MUC13, C4orf33, POP7, PWWP2B, ANKRD37, MACROD1, KRT80, EIF4A3, RPL23A, NDFIP2, XYLT2, PARD6B, ERGIC1, PPFIBP2, COL16A1, TMUB2, EZR, TJP2, ATXN7L3, BST2, SLC16A1, ZNF395, HLA-DMB, HIPK2, SLC25A23, TARS1, CLCN3, SRSF8, TYROBP, MAP3K2, SPAG1, TXN2, COA4, ACTR10, KRT19, POSTN, TMOD3, DYNLL2, TPD52L2, GNG4, GNAI2, IFI30, HOXA9, DGCR2, GDPD5, TMEM11, PGAM1, ABHD3, RPL7A, DPEP1, TMEM176B, FXYD3, RPL29, WDR48, EIF2S2, CLDN7, CLRN3, NOB1, IFI16, KDM5B, MT-CO1, RPL18, ATG5, UQCR10, KDM5C, PCNA, IP6K2, DDX49, TIMCC, HOOK2, RHOU, KAZALD1, IGFBP5, CYP51A1, JUNB, ANO9, SCCPDH, ENO2, RNF2, TMEM139, CRY2, TSPAN8, TFRC, RETREG2, COL17A1, UAP1L1, CHI3L1, NMT2, SSH3, DHRS3, GCNT1, INAVA, RRBP1, PRDX1, GOLGA2, RETREG1, WNK2, SYK, CAVIN1, CC2D1A, MMP7, EVPL, TMEM126A, FOCAD, PUM2, LGALS4, TMEM265, COXFA4, NOL8, ACAP2, RPL24, ZNF598, KDM3A, HLA-DPA1, TRIM13, EXOSC3, USP8, ATPAF1, CNOT2, COL1A2, SLC39A4, WDR45B, WAC, HOXA10, DDX5, SPIDR, MIEF1, HACL2, BLVRB, MAP3K21, RRS1, PHYKPL, GOLM1, JAG1, ECSIT, ADAM19, ARGLU1, LYPLA1, BUB3, SMG1, EPDR1, PRSS23, SPINT1, C9orf152, ARFGAP3, ALDH3B1, LAMP1, B3GNT2, LTBP2, NANS, NR1I2, EPB41L1, CHMP5, RPS19, EMP2, CENPM, UBR5, MYB, CAMK2D, WBP1L, ZMYND11, NRXN2, BTBD6, FITM2, UGCG, MTUS1, C1QA, WBP2, OSGIN2, SRSF10, IRF6, NEBL, MROH1, RSL24D1, KIAA1191, MYL6, XPNPEP1, SLBP, MRPL15, PRUNE2, MRPL50, MUS81, UBE3C, RPL31, CCNB1IP1, RPL7, RAB31, HMGCS1, TUBA1A, MECOM, CDK19, NHLRC2, ACTB, SPTBN4, FHDC1, JRK, CAMK2N1, SENP5, TUBB, ANTXR1, SLC26A2, MRC2, TOB2, HLA-C, SUN1, C1orf116, KEAP1, ZNF525, PIK3C2B, POC1A, BCCIP, NUFIP2, KRT8, SGSH, SCRIB, IGF1R, PARD3, APOLD1, FAM32A, ERLIN2, CAPN8, ARHGAP8, S100P, PEX19, POLD4, EEF2K, SLC67A1, ATP2B4, LGI4, NR2F6, TPX2, CHKA, TOMM20, KIAA0232, SERINC5, ENDOD1, SYMPK, VCAN, SPARCL1, CDIP1, MKLN1, TOMM40, NUP58, GALNT6, STAT2, PANK3, GGH, PFN1, CEBPZOS, TSPAN7, RTL8A, UBE3B, POGK, GABRE, TMEM183A, CKMT1B, CCNY, CKB, KRT10, ACOT11, HEXIM1, PPP1R15A, OLFM4, PSAP, PGS1, NUAK2, IARS1, SREBF2, PATL1, ERMP1, MX1, FHL2, ABCC4, FNBP1L, TCF7L2, TSPOAP1, FBXO45, CD81, PCMTD1, WWP1, TIGD5, GABPB2, PLEK2, RPL37A, ARPC1B, STEAP2, ASB6, PSMB3, PTPN3, MSX2, MRGBP, EEF1AKMT4, KIF22, RPL8, RGP1, TELO2, CDX2, RPS3A, SUCLA2, CRYL1, USP6NL, NUP153, HMGCS2, RAB2A, FABP4, MRPL13, CASK, FBXO46, DCK, ADAR, MCM4, PRR5L, MT-CYB, TMUB1, PHYH, SLC40A1, PSAT1, JUND, ADAM9, DALRD3, NARF, IDH1, PLEKHG3, HRCT1, ANKRD54, SHH, HNMT, MXI1, RBM39, SEPTIN11, THAP6, HILPDA, LPAR2, PTMA, ATG101, RPL11, RAD54B, RBM5, GALE, CCNL1, FAM162A, PEX26, TM2D1, SGSM3, HSP90AA1, STK39, RBM14, PPP1R37, TGIF1, VAMP7, TOX4, PHGR1, CHAF1A, EXPH5, GAPVD1, CASC3, CD46, RPL39, PUM3, TXNRD2, CTSA, ANKRD9, PSMB8, STXBP5, EGLN1, PGAP4, OSBPL2, PDHA1, GBF1, ZNG1A, CORO2A, ACP6, PTPRB, ZNF574, ECHDC1, FDPS, DDIT4, NTMT1, SLF2, TRIP6, MAFG, GOLIM4, RBM7, CST3, COL18A1, GAR1, CTDSPL, CEACAM5, CARS1, UGP2, MRPL58, PER2, HAUS4, TMF1, ARHGAP27, TMEM158, FLNA, VSTM2L, IFI27, GMCL1, LDHB, ZNF318, CKAP2, CBX5, NDUFB5, GPA33, MAST2, EDC4, CDK16, CAPN5, IQANK1, ITGB2, ZNF581, BTF3, ARRDC1, ACO2, RAB25, TRIB3, SQLE, CDK1, GNG12, TCEA3, SIRT7, SYF2, PLEKHG4, CNNM4, COQ8A, KANTR, PITX2, RPP25L, GDF15, CTSL, CLDN3, NIPAL2, HID1, MTA1, PDCD10, USP53, EEIG2, POM121, SOD2, MZT1, SGK3, RBM28, ZNF316, WARS1, NXPE4, DTX4, ARHGDIG, TRAF2, CALD1, TUBGCP3, BIRC2, RBM10, PTK2, PNCK, CDCA5, CDH11, YWHAB, SSBP3, ASCL2, SEMA3B, FNTA, RNF169, PARP6, LAPTM5, NDUFS1, FOSL2, GLE1, TTC17, B4GALT3, ANAPC1, CDC50A, AQP1, FHIP1A, NUDCD1, DNAJC3, ACTR2, NEUROG2, GLUL, MYNN, CXorf38, EEF1B2, ABHD14B, COL3A1, CD44, EZH2, EXOSC1, ULBP1, RABL6, CDH17, SLC1A5, P4HA2, COPE, TRAF4, MMP14, LRRC75B, RBM15, MAF, GPNMB, FSTL1, TPM2, STAT1, MAD2L1, TPRA1, ENTPD5, MT-ATP6, SACK1D, EIF1B, USP47, HEATR5B, LPCAT4, PTPRO, BLTP1, PLTP, ZNRF3, IGBP1, NT5C3A, IARS2, ZNF746, SLC9D1, ATP7B, DYRK2, SMC3, MIB2, CDC25B, MET, PRPF3, BIVM, KANSL3, C1QB, LSG1, CCL18, PFKP, THY1, RPL35A, GSR, EIF4H, EIF4EBP2, OSER1, UBE2C, ZBED5, FTL, GBP3, HLA-B, GOT1, S100A11, NR2C2AP, SHROOM3, SNAPC4, EFEMP1, GNAQ, VAV2, IFITM3, TMEM238L, RCL1, MEST, GPCPD1, C6orf132, CENPX, POFUT4, FDFT1, COL8A1, SERPING1, KRTCAP3, KHNYN, TBC1D24, NR1D2, MSH2, ARHGAP11A, NSMF, GLG1, BOLA2, CUL4A, TMEM94, FNDC3B, FBXO25, MTSS1, BAIAP2L1, LONP2, RP9, CAMKK2, SLC37A3, GSTO2, SGK2, RPS12, RASSF3, GRN, SRGN, DPM3, SIAE, VIRMA, EPRS1, PRSS3, PLEKHA2, H2AX, MYORG, FEZ2, CCN2, RERE, CARNMT1, MGAT5, SARM1, LAMA5, GPC4, DSC2, ARHGAP12, H2AC6, ITGA2, SLC25A11, MRPS25, ALKBH5, SP6, MYC, ARHGAP33, PES1, SMIM7, RIN1, HOXA7, IKZF5, LEPROTL1, RBM33, GTF2IRD1, AARS1, TUSC2, RWDD4, TAP1, TNFRSF10B, CISD3, ETV4, KRT20, ECT2, H1-2, BNIP3, NKD1, SDHA, MT-ND4, TTC39B, MT-ND3, DNM2, PLEKHF2, SMYD2, TATDN2, IGFBP7, CCT3, NOXA1, NRM, NXF1, CNOT11, MXRA8, CA9, CCDC183, C1QC, PMM1, SCD, NDUFAF6, SLC2A1, KXD1, MEN1, ZMYM2, EPPK1, FOXO4, RPS15A, CGN, IFI6, DSN1, OSTC, CUL2, RRAS2, ALKBH3, ABO, LPIN3, AIFM3, AVL9, YWHAZ, MED4, KIF13A, ELOVL1, ENTPD2, EIF3H, METAP1, ACP5, ITM2B, PLEKHA7, SPINT2, LDHA, EPS8L3, PSMD10, ATP6V0C, C3, FAHD1, AFTPH, DEFA6, JCHAIN, TRIM24, RPL17, GGT5, LURAP1L, AMN, CDC42, ZNF768, ANKZF1, MRPS30, WSB1, MAD2L1BP, PRXL2A, CKS1B, SPTLC1, ALDH18A1, TIMP2, MST1R, BAIAP2L2, QSOX2, GNB2, GALNT3, CEP57, DMAC1, CFDP1, CRIP1, IMPA1, SLC35F5, SELENOH, NADSYN1, CALCOCO1, CLIC3, KCTD5, NBEAL1, GREM1, ETFB
Column: 12859_2022_4741_MOESM2_ESM.xlsx-coad_C14_vs_C2-rownames_i

Paper: PMC9153107 (part 2 of 3)
